Paper: PMC12302422
Source: Rummagene, which extracts columns of genes from supplementary tables. Genes are given as human symbols even where the study used another organism, and not in the table's order.

Column: mmc1.pdf-73-Unnamed_2
Genes (21): SRC, SGK1, ROCK1, AURKB, EPHB4, BRAF, MAPKAPK2, GAK, PIM1, DAPK1, HIPK1, BRSK2, PKD2, DCLK2, IGF1R, PAK2, SYK, BMX, EPHA2, PLK1, AKT1

Column: mmc1.pdf-74-IRAK1
Genes (7): DYRK1B, WEE1, NTRK2, PLK2, NEK1, MAP2K1, EIF2AK3
